Paper: PMC9330136
Source: Rummagene, which extracts columns of genes from supplementary tables. Genes are given as human symbols even where the study used another organism, and not in the table's order.

Column: Table2.XLSX-Gene_List-Gene_List
Caption: Click here for additional data file
Genes (106): ABCA13, ABL1, ACTG1, AGO3, AHNAK, ALK, ARAP3, ARID1B, ASTN1, ATM, AXL, BCAS1, BCR, BRCA1, CAMTA1, CCND2, CCT5, CDK13, CDKN1A, CHEK1, CIITA, CNTNAP5, COL26A1, CRKL, CRNKL1, CTNND1, CYP3A4, DICER1, DLC1, DRGX, EPHA3, EPS15, ERCC5, EZR, F8, FANCC, FANCL, FBXW7, FCGR2A, FLI1, FLT1, FUS, GFRAL, GNAQ, GPC3, H2AC6, H3-5, H3C3, HOXD13, IDH2, IFITM3, IL6ST, ITGB3, JAK1, KEL, KNSTRN, KRAS, LCP1, LRRC7, MAPK3, MDM2, MTHFR, MUTYH, MYCL, NCAM2, NFE2L3, NFKBIA, NRP2, NTRK2, OMD, PABPC1, PCSK6, PDGFRA, PIK3C2A, PLCG2, POLD1, PPP1R17, PRX, PTPRD, PTPRK, RAD51, RARA, RASA1, RIT1, ROS1, RSPO2, RUNX1T1, SEMA3E, SETD2, SH2B3, SLC34A2, SNX29, SOX2, SRGAP1, SVEP1, TCF12, TCF7L2, TFE3, TP53, TP53BP1, TRPC5, TYR, VIM, WSCD2, XRCC2, ZIC3

Column: Table2.XLSX-Gene_List-Unnamed_1
Caption: Click here for additional data file
Genes (107): ABCB1, ACTG2, ACVR1B, ADGRA2, AKAP9, ARFGEF2, ARID2, ASXL2, ATR, B2M, BCL10, BCL2L11, BIRC3, BRCA2, CASP1, CCND3, CCT6B, CDKN1B, CHD1, CHEK2, CLDN18, COL1A1, CRTC1, CSF1R, CUX1, CYP3A5, DMD, DNMT3A, DTX1, EIF3A, EML4, EPHA5, ERBIN, ERG, FAM135B, FANCD2, FANCM, FCGR2B, FGF19, FGFR1, FLNC, FLT3, FXR1, GIGYF1, GNAS, H2AC11, H3C4, HCLS1, HMCN1, HSD3B1, IFNG, IGF1, IMPG1, ITK, JAK2, KIF5B, KMT2C, LEF1, LRP1B, LRRK2, MCC, MDM4, MLLT3, MTRR, MYC, NCF2, NCOA4, NKX2-1, NLRC3, NRXN1, NTRK3, NUTM1, OPCML, PABPC3, PCSK7, PDGFRB, PIK3C2B, PLK1, POLE, PPP6C, PSG2, PTPRO, RAC1, RAD51B, RASGRP1, RB1, RNASEL, RPTOR, RUNX2, SDC4, SEMA6A, SF3B1, SH2D1A, SLCO1B3, SOD2, SOX9, SRGAP3, SYNCRIP, TCF3, TGFBR1, TP63, TRRAP, TSC1, UBE2D2, VTCN1, ZMAT3, ZNF217

Column: Table2.XLSX-Gene_List-Unnamed_2
Caption: Click here for additional data file
Genes (107): ABCC1, ACVR2A, AKT1, ALB, ARHGAP29, ASXL1, ATIC, ATRX, BAP1, BCL11A, BMPR2, BRAF, BRD4, C1QA, CASQ2, CCNE1, CD22, CDKN2A, CHD1L, CLP1, COL2A1, CSF1, CTCF, CXCR4, DCC, DNAH6, DOT1L, DUSP22, EIF4A2, EPC1, EPHB1, ERCC1, ERCC2, ERRFI1, FANCE, FCGR3A, FGF3, FGFR2, FLT4, FMN2, FYN, GKN2, GPS2, GRIN2A, H2AC16, H3C7, HCN1, HNF1B, HSP90AA1, IFNGR1, IGF2, ING1, ITSN1, JAK3, KLF4, LGALS8, LYN, MAF, MCM3, MED12, MLH1, MMP11, MPL, MUC5B, MYCL, NCF4, NOD1, NOTCH1, NOTCH2, NTM, OR11G2, PAG1, PALB2, PDCD11, PDK1, PIK3C2G, PLXNA1, POT1, PRDM16, PSIP1, PTPRS, RAD50, RAD51C, RBL1, RBM10, ROBO1, RUNX1, RXRA, SERPINA7, SH3PXD2A, SLC34A2, SLIT1, SLX4, SOS1, SPOP, SRSF2, SYNE1, TCF4, TET2, THBS2, TP73, TSC2, TSHZ2, UBR5, WASF3, XPC, ZNF384

Column: Table2.XLSX-Gene_List-Unnamed_3
Caption: Click here for additional data file
Genes (107): ABCC11, ABRAXAS1, ACVRL1, AKT2, AMOT, ARID4B, ATM, ATP11B, BAP1, BARD1, BCL11B, BNC2, BRCA1, BRIP1, C1S, CBLB, CD274, CD33, CDKN2B, CHD4, CLSPN, COL5A1, CSF3R, CTNNA1, CYBA, DDX3X, DNAJB1, DYSF, EGFR, EIF4G3, EPHA1, EPHB6, ESR1, ESR2, FANCF, FCRL4, FGF4, FGFR3, FN1, FOXA1, FZD1, GLB1L3, GPX1, GRM3, H2AC17, H3C8, HDAC4, HNRNPDL, HSP90AB1, IGF1R, IGF2R, INHBA, JARID2, JUN, KLHL6, LIFR, LZTS1, MAP2K1, MDC1, MEF2B, MMP2, MRE11, MYCN, MYH11, NCK1, NOS3, NOTCH2, NTRK1, NUMA1, OR2T4, PAK1, PDE4DIP, PIK3C3, PIK3CA, PLXNB2, PPP2R1A, PREX2, PRKN, PSMB1, PTPRT, RAD51, RAD51D, RECQL, REL, ROBO2, RYR1, SDHA, SETBP1, SIN3A, SLIT2, SMAD2, SOX10, SRC, SRSF7, TAF1, TCL1A, TENT5C, TERT, TGFBR2, TLE1, TPM3, TSHR, TSHZ3, UGT1A1, WDR90, XRCC1, ZNF521

Column: Table2.XLSX-Gene_List-Unnamed_4
Caption: Click here for additional data file
Genes (107): ABCC2, ADAM29, ADGRL2, AKT3, ANGPT1, ARID5B, ATP12A, ATR, BARD1, BCL2, BCL2A1, BPTF, BRD4, BRINP3, BTK, C3orf70, CBR1, CD5L, CDC73, CDKN2C, CHD6, CLTC, COL5A2, CSMD1, CTNNB1, CYP19A1, DDX5, DNM2, E2F3, EIF1AX, ELAC2, EPHA4, ERBB2, ETS1, EXT1, FANCA, FANCG, FGF10, FGFR1, FNDC4, FOXL2, G3BP1, GLI1, GRB7, H3C10, HDAC1, HDAC9, HOXA11, HSPA8, IGLL5, IKBKE, INPP4A, KALRN, KDM5A, KIF5B, KLK1, MACF1, MAP2K2, MECOM, MEN1, MN1, MS4A1, MSH2, MYD88, MYH14, NCOA3, NOTCH3, NOTCH4, NTRK2, NUP107, OR4A15, PAK3, PARP1, PDGFB, PIK3CB, PIM1, PNRC1, PRDM1, PRF1, PSMB5, PTPRU, RAD51B, RAD52, RECQL4, RELN, ROBO3, RYR2, SDHAF2, SETDB1, SLC16A1, SMAD3, SMARCD1, SOX17, STAG1, STAG2, TAF15, TEC, TFE3, TLL2, TMEM127, TPR, TTF1, U2AF1, UMPS, WDTC1, XRCC3, ZNF638

Column: Table2.XLSX-Gene_List-Unnamed_5
Caption: Click here for additional data file
Genes (106): ABCG2, ADAMTS5, ALK, ANK3, ARNT, ATP1A1, ATRX, BCL2L1, BCL2L11, BLM, BRD2, CARD11, CBR3, CD74, CDH1, CEBPA, CHD8, CNOT3, COL5A3, CSMD3, CUL3, CYP1A1, DEK, DNMT1, EBF1, ELF1, EMSY, EPHA7, ERBB3, ETV1, EXT2, FANCC, FANCL, FAP, FGF12, FGFR2, FOXA2, FOXP1, G3BP2, GLI2, GSTM5, H2BC5, H3C11, HECW1, HGF, HOXA13, HSPD1, IKZF1, IKZF2, INPPL1, KAT6A, KDM5C, KIT, KRTAP5-5, LPP, LSMEM1, MAD1L1, MAP2K4, MEF2C, MET, MNDA, MSH2, MSH6, MYH9, NBN, NCOA4, NPM1, NQO1, NSD2, NTRK3, NUP210, OR4C6, PASK, PAX5, PDILT, PIK3CG, PKD1L2, POLQ, PRKAA1, PRKAR1A, PTGS1, RAB35, RAD51C, RAD54L, RET, RFC1, ROCK1, SBDS, SDHB, SF1, SLC1A2, SMAD4, SMARCE1, SPEN, STAT1, STAT3, TAF1L, TENM3, TLR4, TMPRSS2, TRAF2, TUBA3C, UPF3B, VEGFA, YAP1, ZNF750

Column: Table2.XLSX-Gene_List-Unnamed_6
Caption: Click here for additional data file
Genes (107): ABL2, ADCY1, ANKRD11, APC, ASCL4, ATP2B3, AURKA, BCL3, BCOR, BRCA1, BRD3, C8orf34, CASP8, CDA, CDK12, CHD9, CHEK1, CNOT4, COPS2, CSNK1A1, CYLD, CYP1B1, DHX35, DNMT3B, EGFR, ELF3, EP300, EPHB2, ERBB4, ETV5, EZH2, FANCD2, FANCM, FASLG, FGF14, FGFR3, FOXO1, FUBP1, GAB2, GLI3, GSTP1, H2BC11, H4C9, HEY1, HNF1A, HOXA3, HSPH1, IKZF3, IL7R, INSR, KAT6B, KDM6A, L3MBTL1, LRP2, LRTM3, MAGI2, MAML2, MAP3K1, MGA, MITF, MNX1, MSH3, MYO3A, NBN, NCOR1, NCOR2, NR1I2, NRAS, NSD3, NUP93, OR5L2, PAX3, PBRM1, PDGFRA, PER1, PIK3R1, PKHD1, POM121, PRKCB, PTCH1, PTGS2, RAC2, RAD51D, RECQL, RGS3, RHOA, RPGR, SCUBE2, SDHC, SF3A1, SLC22A16, SMARCA4, SMC1A, SPRR3, STK11, SUCLG1, TAL1, TERT, TLX3, TNFAIP3, TPM3, TRAF7, TUBB3, USH2A, VHL, ZC3H11A, ZNF804B

Column: Table2.XLSX-Gene_List-Unnamed_7
Caption: Click here for additional data file
Genes (107): ACACA, AFF1, AMER1, ANKRD30A, AR, ASH1L, AURKB, BAZ2B, BCL6, BLM, BRCA2, BRSK1, CACNA1E, CBFB, CCNA1, CDH11, CDK4, CHEK2, CHFR, CILK1, CNTN1, CPS1, CSNK1G3, CYP2A13, DAXX, DHX9, DOCK2, EEF1A1, ELMO1, EML4, EPAS1, EPHB4, ERCC1, ETV6, FANCE, FAS, FAT3, FGF23, FGFR4, FOXO3, GABRA6, GALNT12, GMPS, GUSB, H1-2, H2BC12, HLA-A, HOXA9, HOXB13, IL1RAPL1, INPP4B, IRF4, KCNJ5, KDR, LAMA2, LRP4, MAML2, MAPK1, MET, MIB1, MLH1, MSH4, MSH6, MYOD1, NCSTN, NF1, NR2F2, NSD1, NUP98, OR6F1, PALB2, PAX7, PCK1, PGR, PIK3R2, PLAG1, PMS2, POM121L12, PRKCI, PTCH2, PTPN13, RAD21, RAD52, RAF1, RECQL4, RHEB, RICTOR, RPS6KB1, SDC4, SDHD, SFPQ, SLC67A1, SMARCB1, SMC1B, SPSB4, SUCLG2, SUFU, TBX15, TET1, TMEM132D, TNFRSF14, TRIM24, TUSC3, USP6, WIPF1, WRN, ZFHX3

Column: Table2.XLSX-Gene_List-Unnamed_8
Caption: Click here for additional data file
Genes (105): ABRAXAS1, ACIN1, AFF2, ANKRD30B, ARAF, ASMTL, AXIN1, BBC3, BCL9, BMPR1A, BRIP1, BTLA, CADM2, CBL, CCNB3, CDH18, CDK6, CHI3L1, CIC, CNTN5, CTLA4, CYP2C8, DDR1, DIAPH1, DOCK7, EGR3, ELN, EPCAM, EPOR, ERCC3, ERG, EWSR1, FANCF, FAT1, FAT4, FGF6, FH, FOXQ1, GATA1, GATA3, GNA13, H1-3, H2BC17, H3-3A, HLA-B, HOXC13, HRAS, ICOSLG, IL21R, IRF2, IRF6, KCNQ2, KEAP1, LATS1, LRP5, MAML3, MAX, MIOS, MLH3, MSH2, MSN, MST1R, NAP1L1, NDUFA13, NF2, NR4A2, NTHL1, OBSCN, P2RY8, PC, PDCD1, PHF1, PLCB1, PMS1, PMS2, POU2AF1, PRKDC, PTEN, PTPN2, RAD54B, RAD54L, RET, RHOH, RINT1, RPS6KB2, SEC31A, SERPINB3, SGCZ, SLC22A2, SMO, SNCAIP, SPTA1, SULT1A1, SYK, TBX22, TFDP1, TNFSF11, TOP1, TRIM58, TXNIP, USP8, VHL, WNK1, WT1, ZFP36L1

Column: Table2.XLSX-Gene_List-Unnamed_9
Caption: Click here for additional data file
Genes (102): ACTB, AFF3, APEX1, ARID1A, ASPM, AXIN2, BBS9, BCORL1, BRAF, CALR, CCND1, CCT3, CDH23, CDK12, CDK8, CHN1, CNTNAP1, CREBBP, CRLF2, CTNNA2, CYP2D6, DDR2, DIS3L2, DPYD, EIF2AK3, ELOC, EME2, EPHA2, EPPK1, ERCC4, ETV6, EZR, FANCA, FANCG, FAT2, FCGR1A, FLCN, FLG, FRMPD4, GATA2, GNA11, GNG2, H1-4, H3-3B, H3C2, HLA-C, HOXD11, ID3, IDH1, IL6, IRS1, IRS2, KDM2B, KIT, KMT2A, LATS2, LRP6, MAP3K13, MCL1, MRTFA, MSR1, MTOR, MYC, NAV3, NFATC4, NFE2L2, NRG1, NTRK1, PCDH18, PDCD1LG2, PHF6, PLCG1, PMS2, PRRX1, PTPN11, PTPRB, RAD50, RAF1, RANBP2, RHOT1, RNF43, ROS1, RSPO3, SEMA3A, SERPINB4, SGK1, SLC22A3, SNTG1, SOCS1, SRD5A2, SUZ12, TBX3, TFDP2, TNN, TOP2A, TRIO, TYMS, VEZF1, WNT5A, WRN, XPO1, ZFPM2

Column: Table1.DOCX-0-Gene
Caption: Click here for additional data file
Genes (5): EGFR, FBXW7, MDM4, MET, SRC
